Source: Rummagene, which extracts columns of genes from supplementary tables. Genes are given as human symbols even where the study used another organism, and not in the table's order.

Genes (1579): STAMBP CNST KIAA0319L SDCCAG8 KBTBD4 VLDLR GSTA4 SLX4 DERA CIRBP SLC38A3 METTL3 ARPIN CCDC89 RPS6KA2 TMEM53 KMT2B ABCA2 COL5A1 PCDHGA1 IL11 RPIA CDON TRAPPC9 SLC45A1 GUCY1B1 DUSP4 IL18BP THBS4 SHISA2 ABHD14B TEX10 SPACA9 SLC25A43 GLS CYP4V2 CNN1 STON2 WNT10B KCMF1 SLFN5 CFAP68 TCAF1 OASL FUT2 PBX2 KCNAB2 SH2D4A CDC26 SLC9A8 SOX21 ANKEF1 VAMP2 GPRASP2 C11orf71 SENP3 CREB3L4 HIBADH SMARCA2 PKD1 NUMB ARSD RRAGC FGFR1OP2 IDE LYRM9 RMDN1 CAT ALDH16A1 ANKRD13C ACOT9 CYB561D1 ENPP6 GNG2 TGM2 TUBB4A ZNF599 UQCC1 SHC2 DUSP6 POU3F2 VMAC GSDMB ERMAP NHSL3 KBTBD7 ADCK1 MAGEF1 TRPT1 KIAA1143 KHK APOBEC3F STX3 CEACAM19 BATF3 SRR RFLNB CDR2 SNRPG PCDHGB2 MUTYH FBF1 ZSWIM5 RBPMS BTN2A1 DECR1 KDM4D ANKLE2 ZNF691 GBA2 FRMD6 KIAA0513 NAP1L5 EML3 CLYBL ECSIT CHST11 PPP1R3E UBE2E2 SPATA20 WDR91 PLEKHG4 MSX1 SNAPIN LY96 P3H2 COX20 REXO2 STRADA MAP3K6 DRC8 LONRF3 RTKN ETV5 DHX58 ACOX1 NUDT3 ABCA7 EVI2B GSTZ1 ROGDI SDC4 IDH2 ERCC4 TOR3A FANCF IER3 TSHZ1 COPG2 SELENOS LZTS3 PTCHD1 RASSF1 RAB26 PAAF1 PIERCE1 RPRD2 GATC MED30 RSL1D1 POLR1G RNASEL GALNT15 TET3 C5 BRI3BP DLG4 AMDHD2 CDC45 SEMA7A PTRH1 MKS1 RMI2 IFI35 ZYX STX1A SIGMAR1 ANO8 LHPP SCARA3 NOAZFP KSR1 NYAP1 SERPINH1 SPEG PNO1 GAMT PTPN18 GADD45A BRPF3 CENPP TMEM134 RUFY1 LAP3 ABL2 MBTPS2 FRMD3 FAM187A DLX2 ASB16 AMIGO1 ZNF772 HDAC6 SLC39A11 PM20D2 NRP1 COQ8A SYNE3 ELOVL5 SH3PXD2B SLC16A13 PYROXD2 FBRSL1 SELENOK TXNRD1 HMCN1 STOML1 PEX6 CNPPD1 ATAD3B GSAP SPAAR PDE9A TXNRD3 CDH13 MRAP2 ARB2A SDC3 RGS9BP AMH CDH10 CCN2 NICN1 SLC4A3 KRT18 PCDH17 ABCC9 AXIN1 DHRS4L2 LTBP2 FOXK1 POLR3E KIFC3 PPOX ENOX2 GRIP1 SCHIP1 BACC1 MEMO1 SLC9A3 SPIN4 PCDHGA9 NDRG1 ANKRD10 SH3RF3 PTPN21 ENTPD5 YARS2 MLKL ZSWIM1 WDR45B RADX LNP1 TIAM2 ZKSCAN5 C4A CTBP2 RND1 NOP16 AVPI1 ETFBKMT FAM124A RECQL5 NOL4L TRADD STXBP5 INTS3 ANAPC1 SLC25A11 CDK5RAP3 INAFM1 S1PR1 PLEKHG1 KLHL27 CXXC1 CCNB1IP1 FAM149A HBEGF PCDHB2 DNAJC16 TIRAP DCP1B TRMT61A ZNF671 FOS ANXA2R LFNG LAMC2 CPT1C PIGX SLC22A4 P3H4 DLX6 ANK2 BTN3A3 GNB1L SLC16A9 RETSAT ZNF618 SIRT5 RCAN1 EBF1 FAM86B1 SLC75A1 TNS2 TEP1 OBSL1 REEP6 CCDC61 TBC1D3E GARS1 PSMB10 DLG3 PCYOX1L RPS27L AJUBA PREPL ST3GAL3 NMI FMO5 SAV1 NEDD4L TNFAIP3 ZNF697 DCUN1D5 AJAP1 TNFRSF11B ZFTA CRYBG2 AKR1C1 ZNF217 ZBTB22 ENDOD1 PPT1 PAX8 AEN CCDC106 ST6GALNAC2 PRR12 RFK TMEM102 TXNL4B AMOTL2 STRADB DUS2 CCDC74A MICALL2 SLC27A3 HSPG2 KIF17 CELSR2 AGTRAP ZNF232 PSMG4 MYL12A PGAP3 TMEM143 SDC2 KATNB1 ARHGEF40 CGRRF1 PYCR3 CROT NT5DC3 NTAN1 CCDC28B TNPO1 ENHO TUBB3 ETS1 TMEM44 AP3B2 ZNRF2 BLTP3A MED11 MVB12A CLEC2B ADAMTS15 CEP131 PTK2B ATG16L2 AHNAK2 SLC27A1 ZDHHC6 PFDN1 CCDC24 OAS3 DGCR6 RIPOR2 TSPAN5 MAFK HEMK1 CLP1 ERRFI1 TADA2A CYSTM1 FUBP1 SPG11 GDF15 SH3RF1 SLC7A6 PEX39 ACP2 TEPSIN MAGED1 TBKBP1 TMEM187 SLC39A14 DCAF11 FBN1 ADM5 TMEM256 CES2 HOXC6 TNFRSF10C SOX15 DNAJB6 NBPF1 ZNF324B SNX22 HAUS5 RHNO1 C22orf39 TMEM70 SUOX ACSS1 PPM1L SYDE2 IL15 LANCL3 SLC3A2 DCAF8 MORN4 HOOK2 NDST2 POLR1C MX1 C17orf58 ZNF784 AKR1B1 AMMECR1L SAT1 CLCN4 LYAR SLC37A4 CPT2 CSRNP1 AFP BEND6 C10orf88 DPAGT1 MAF SGMS1 CHSY3 FAM193B REXO5 DISP1 LCMT2 RAB36 THBS3 PXDC1 CCDC142 FLOT2 ACAD11 METTL27 ZNF263 REX1BD EDN1 TGFB2 ZC3H11A ZPR1 MAP2K6 PIGM ZC3HAV1 CZIB DGKI FGGY EGR1 GBP1 ALDH3B1 SYCE2 FHIP2B D2HGDH ADGRE1 AFAP1L2 CMPK2 AMACR LDAF1 COX15 FAH TTC12 EFHD1 THTPA MTSS2 LATS2 INTS15 RNF214 WDR5B PMF1-BGLAP ZMYND8 ZC3H10 MYC ARHGEF9 MCCC2 FNTA SETMAR SYT12 ZSWIM3 ITGB4 TRIM45 PIP5K1A NLGN4X TRIP10 SMURF2 KIAA0319 SRF RNF217 MRPS21 SPATA2L GCDH TP53INP2 LCAT ALKBH6 DACH1 TIAL1 NUDT8 BLOC1S5 SAP30L TIMP3 KHDRBS3 SLC4A8 STK38 POLR2K NBDY CDC42SE1 KLF3 ATP9A DET1 MIB2 MATCAP1 TCF25 NOL3 ZHX3 C12orf75 AFAP1L1 WDTC1 PIGZ LURAP1L STC2 IGF2BP2 CD14 GANC DHRS7 FOXA1 DNAJC30 SLC48A1 HSBP1L1 LRTOMT TPM4 MYLK RABL2A TTC31 PABIR3 PAQR8 TRAPPC1 XBP1 NPIPA5 PIP5KL1 DGKA HLCS DCLK2 SLC24A1 METRNL VPS52 GPR176 IFITM3 SSH3 PCDHB16 CRELD1 MR1 TAF15 UIMC1 MED21 IFT43 PRKAG2 MPPE1 NPAS2 RIN1 SRD5A3 DYNLT2B CLN3 ALDH7A1 PLPP6 SLC67A1 SMAD7 SMIM3 SEMA4F ASTN2 PKIB ANKS3 DNAJC22 GDF1 GTF2E2 UNC5C CSRNP2 GLE1 STAT2 SKP2 CUBN SPANXD DALRD3 AJM1 OPN3 ATG10 SOCS7 RUSC2 AHCYL1 FBXO36 FHL2 DBP KANK2 RFT1 CCDC71 LYRM4 SREBF1 SPRED1 PWWP3A CCHCR1 GGACT CUL9 GNL2 FIBP ACTR5 NMNAT1 IFT140 PDE1C GLG1 MRPL20 NEFL METTL5 PPP1R14C HLF BLOC1S1 TENM4 IRS1 STBD1 NFKBIB POLR2G DHX34 RPL36A-HNRNPH2 SLC33A2 TTC28 OSGEP NIT2 ASB13 NPIPA7 PLCD1 SLX4IP RFTN1 HSPA6 TMEM94 MSH5 FMC1 REXO4 NUDT22 PEX11B HNRNPD ZNF536 COX19 PCDHB9 SLC38A6 C3orf62 PRRG4 TRIB1 B3GNT9 ITGB3 ARHGEF4 RNF213 VPS35L CLCF1 NIP7 NR1H3 TRNAU1AP C14orf132 POMK SH2D3A PLCH1 CASTOR1 BCAN PALM2AKAP2 LIG1 SESN3 SLX1A SEMA5A NDRG4 SSPN UFL1 DHRS3 TNFRSF25 COPA CD274 AP4B1 TM7SF2 PARP1 PFN2 UPK3BL1 PRAF2 OSER1 CAPN10 OAS2 SPRY3 SPRY4 LPCAT3 SLC36A1 LOC102724023 TLCD2 RNF24 KHDC4 ANTXR2 GNPNAT1 LZTS1 PMS2 PRRT3 SYNE1 MAGI2 PPIP5K1 HUWE1 ARMC2 SERPINB7 WDR31 FAM89A STRIP1 PTPRE YRDC ZNF205 SIDT2 PGAP2 MIMS1 KCNMB4 NWD1 RBM43 PCYT2 SIN3A MEIS2 PARP3 SPHK1 KDM8 ICA1 OSCP1 LOXL3 IGFBP3 HOXD11 COA8 MICAL1 CFAP299 RMI1 CDK8 SPDYE11 PARP6 ARHGEF28 ZBTB8B ATF3 CCN1 CRAT WBP1 CCDC159 UBE2J1 GSS CDPF1 ADD3 LENG9 SEC61A2 CEP41 VSIG10L TAF4B RHEB KRTCAP2 CADPS2 DUSP3 RNF170 TPM1 SPANXB1 ACTMAP CDR2L CHMP4A PRRT2 OPTN SIX5 NCSTN PCYT1B RAB3B TBL1X ZNF774 ADAMTS6 IL12A ELOC MAP1A HAUS4 ZNF202 CRYBG1 MFHAS1 JRK SLC35H1 ANKMY1 GABRQ GATA2 PFKL CCDC50 F8 ENOX1 PBX1 NEURL1B DAPK1 GLYCTK TMEM141 SLC43A2 IL18 PRICKLE2 MTRF1L SPACDR TRIM65 FBLIM1 PPP1R3D SSC5D CNBP LMF2 ZNF619 TMTC4 CYBC1 MRPS18B IRAK4 FGF1 PHKB SMIM29 NGF PAOX EPB41L4B UBE3B ENTREP1 COPG1 NCF2 DBNDD2 JUN DCAKD PSMC3IP GPR3 NT5C2 ASS1 AMD1 NIT1 PPIL1 CRTC2 MAGEE1 TMEM171 CBX7 SPATA13 ASL ADAT1 SLC44A2 BKGD SLITRK3 R3HDM2 PRDX1 HEXIM2 LRBA EHHADH RNF182 USP30 MAST4 MARK3 RPRM IFITM1 KIF26B SLITRK5 RWDD2B RNF149 CYB561 PDCD1LG2 CLTCL1 FAM13B LIAT1 HERC6 MIEF2 PRXL2C SLC25A29 BABAM2 STARD13 CAP1 SLC7A6OS ACY1 SPSB2 PARN MMP3 TUT1 EMP1 STN1 ABCA1 NLGN2 CKS2 PLA2G6 TPD52L1 PNP NDP PLBD2 MED18 ARSG PLEKHB1 PMAIP1 NXPE3 CLBA1 PPP1R13L ALAD SSBP2 BLOC1S4 C1orf74 TSPYL4 TENT5C MRPL24 MSRB2 SMIM10L2B BCAR3 ZNF462 CYB5D2 FEZ2 ALDH5A1 BCL9 MAP2K1 GOLGA1 PPARGC1A AAAS CAV2 TMX4 BET1L PPP1R15A DRAM1 NEK8 FAXC ZNF207 ALDH3A1 SLC2A12 KLC3 SLC35F2 CFAP418 MARVELD1 RIN2 GLIS3 FAM107B PDGFB TCEA2 ORAI3 EPM2A RGS10 GALNT16 GTF2H1 PINK1 VPS33B ERLIN2 NAA80 LRRC2 GPRC5A CCDC86 RAPGEFL1 DNAJB5 ZSWIM4 JMJD7 TM4SF19 ARG2 KLHL22 PIK3AP1 FDXR DIPK1A CHRNB1 MRPS6 CHKA ST3GAL6 RFXANK C16orf95 GEM WDR25 NSF AGFG2 EEF2KMT JPH2 WDR54 FUZ PHYH SQOR ELMO1 COG4 NAT14 MTHFR AFMID NT5DC1 VPS13D TTLL1 CSTF2T ZNF287 PIGV SIRT3 MAP1LC3B BPHL CLDN15 MAP6D1 PITPNC1 ADM MOCS3 KLHL29 PGPEP1 TSC22D4 SLC35E2B TMEM161A BPGM SOX18 G6PC3 ABCC2 SAMD4A TM4SF1 SPACA6 PLSCR3 SMG5 COQ4 RGMA TMEM165 NES KLF6 BEND7 TPCN2 UBN1 TUBB DHTKD1 MBLAC2 PCDHGA4 ZNF362 HUS1 SH3BP4 TMEM38A TBC1D4 SRGAP3 CLIP3 TENT4A IKZF4 PCDHGB1 AKIRIN1 SEPTIN4 PTRH2 CCDC171 UBAP1 ABCB6 KAZALD1 SMC1A PTTG1IP ZDHHC12 MYORG SLC22A23 XYLB GPR75 TAGLN CYP27B1 TNIP2 APEH GALNT17 CFAP251 MINDY4 RTEL1 RALGPS2 PPP1CC RBBP9 ADAMTS10 VEGFC APOLD1 ALDH6A1 E2F2 POLR3GL LIF UBA7 ATP13A2 WLS PIGP KRT222 KICS2 UCP2 RNF31 WWOX PRR3 BLOC1S3 ANO7 USP40 PRELID3A ERMARD APOL6 COL4A6 PRKDC CENPH INTS5 TEAD3 DTWD2 PARS2 MXD3 SLC2A10 ETV4 PRSS35 DMPK THNSL1 AMIGO2 ANK1 CMC2 S1PR3 OLFML2B DLX5 PCDHB3 COG8 MRPL40 STARD10 SERPINE1 PLCXD1 ADARB1 ANKLE1 CALML4 TLR4 SINHCAF CNPY4 C1RL CREB5 PIGW NLRX1 GJB2 PARP10 DHRS11 ZNHIT2 TARS2 PLD2 NHLRC3 CPSF3 CRISPLD1 TRIM22 FOXD2 OAS1 TMEM221 PCID2 AOC2 IL31RA NAT9 WNT7B ALDOC LOC102724159 BMP4 NR4A1 GJA1 CRYL1 RUSF1 ELF3 DLC1 PAGR1 ZNF175 RAB29 NUDT18 HNRNPDL MAGOHB TMEM101 YJEFN3 VIPAS39 DOP1A PPAN-P2RY11 HSD11B1L SACK1G NRM FOSB ABHD16A TGIF1 LAMTOR5 MPP3 RAB11FIP5 PIPOX RBKS IER5 FAM161B OVGP1 PARP9 ACAD10 ATP6V1C2 COL4A5 C2orf68 SFXN2 FYCO1 TUFT1 B4GAT1 PAPPA BDNF SSH1 SLC26A1 ACOT13 DUSP5 KIFAP3 TUBA1A CRY1 IFIH1 PUS1 MCOLN2 MAFF SWSAP1 HGSNAT CRISPLD2 DHX15 MTR CBARP ATF4 KCTD11 CMTM3 SLC35G2 CTSO DEGS1 TP53I3 HDAC7 SHMT1 ACSF2 TK2 DUSP8 NDUFV3 ANKRD11 ATP1B3 SRBD1 AGPAT1 THBS1 RPP25L NR4A2 SLC12A6 TPST2 PPA1 STX11 ZDHHC24 ROM1 EID2B OGFOD2 TSKU TMEM42 GPHN ALG6 ABTB2 CYP26B1 XRRA1 KRT15 TMEM39A SP110 PTCD2 FAM234A BTN3A2 IRAK2 PEG10 COQ8B RBFA PDRG1 C2CD2 PGM2L1 EHBP1L1 JMJD6 TMEM175 RAD51B MLLT11 PRUNE1 F8A2 CD99L2 FDXACB1 FUT8 PRPF40B PDGFC SLC25A10 SOX2 DDAH1 SH2B3 NCK2 NFE2L3 SF3B6 PDP1 NPHP4 ADRB2 ASAP3 BMF TXNDC15 SLC16A14 ZNF76 SERPINB8 ACACB FUCA1 NREP HRCT1 CFAP263 WTIP TPCN1 ZNF69 PYCR2 FASTKD5 IFT20 MAMSTR ATXN7L1 UTP18 ZBTB37 NTN4 KCNK1 ARRDC2 RAB6B PEX1 EME1 TMEM129 ITPRIP ZBTB14 KLHL4 SCRN2 SLC1A3 HDDC3 ATP5PD NDUFA7 PCDH18 DDX17 TRIM9 KLF4 MLH1 AGTR1 ZNF326 NT5E BRD3OS CLN6 GRIK2 TRIM11 CA13 CRLF3 BTN3A1 KLC4 STOX2 DNHD1 TRAPPC6A SLC5A3 PTK7 SEC22B USP31 PPP2R2A ZNF580 PCSK1 IFT172 PEA15 CYTH3 CPED1 ST7 ACAA1 ISG15 GRIPAP1 TKFC NPIPA1 SOX12 COA6 RAB3IL1 WBP1L CNTNAP1 CENPS EVI2A ADAMTSL5 ZNF688 COL9A2 MAP3K12 SYT11 CRABP2 SMIM14 SDSL TMEM107 TMEM45A ATP8B1 ARHGEF6 MBD1 INPP1 ZBED3 FAM120C SLC25A51 OSBPL7 ACP6 CHCHD4 NRG1 TRMU PIK3C2B FAM219B RGL4 GADD45B TARBP1 ATP23 MDP1 XYLT2 SEPHS2 PNPO CAB39L ZNF185 ZNF114 PWP2 IFT70A PVR TMEM8B PLAUR QTMAN RTL8B ARHGAP25 NCAM1 KCNJ8 RGS4 ANGPTL4 JDP2 AIRIM FSTL3 DPY19L3 CPLANE2 NUCKS1 NRSN2 C19orf44 CLDN1 SEC14L1 FBXW4 SERINC5 SIAH2 RNF44 ZNF436 PPP2R5B RILPL2 PLK2 CNDP2 HEXD SKIDA1 C3orf18 MANSC1 RNF215 SFI1 TFEB TMEM177 C22orf23 CYFIP2 BMPER HMGCL DYNC1H1 ZBTB3 ARFGAP2 MRRF GVQW3 ANKRD40 TSHZ2 MSANTD3 ARFRP1 MCC ZCWPW1 GNPTAB ETFB LRSAM1 CCDC180 TMEM14C DEPP1 SDHAF4 DBN1 CYP27C1 NSMCE1 TWNK PHETA1 PIK3R3 KCNK2 DISC1 CCND1 COL21A1 SARS2 CDC14B MTOR ZNF18 RAD51D XRCC1 MRM1 MAPK8 EEF2K PARM1 SHROOM1 FRAT1 ORC6 MYL5 MARCHF5 NAGLU TCN2 CAPN15 GFAP HINT2 ACBD4 ACADS TMEM182 KIAA1671 FBXO45 TLCD1 IFT122 HEATR6 NQO2 BID KRT80 TBCK PROSER2 NFIC GLIPR1 AKNA INKA2 EPHA3 PSMB9 BCL2L1 GLB1L SLCO4A1 TOP2A ZRANB1 EVI5L DYNC2I2 OXLD1 IL27RA C2orf81 PRMT6 RIMBP3 MCTP1 H6PD XPC NTPCR RBM15 SPTAN1 FOSL2 KAT14 SP140 CUL7 PLEKHO1 PCDHB7 TMEM254 PAN2 DHRS4 FBXO4 MLYCD TRANK1 NIPSNAP1 OSBPL5 LYSMD4 KBTBD6 PTCH1 BEST1 VPS16 RAP1GAP2 SHQ1 SMAD1 SLC9A5 VMA22 KCNJ14 B3GALT9 FOXRED1 FAM120B SLC50A1 ZNF554 CAMK2N2 ACP1 ZIK1 MPLKIP SYDE1 SPRY2 POFUT2 DYRK1B PAPLN TOX BDH1 COG5 ZNF862 NSMCE2 RRAS2 APOL1 ASH2L MXRA8 TOM1L2 CASQ2 ANXA4 ZDHHC23
Column: 41598_2025_97688_MOESM7_ESM.xlsx-U251-nr_symbol

Paper: PMC12000443 (part 2 of 2)
